Gene lists read by software from the paper's tables and supplementary files (Rummagene). Names were converted to human gene symbols, whatever the organism studied; row order is not kept.

Genes (5): SMG6 CDKN1A LCK ZNF827 PRDM16
Column: 13148_2025_Article_2016.nxml-Table_2-Gene

Paper: PMC12717718
